Paper: PMC13625952
Gene lists read by software from the paper's tables and supplementary files (Rummagene). Names were converted to human gene symbols, whatever the organism studied; row order is not kept.

Column: ic6c03044_si_001.pdf-13-Label
Genes (13): C2, C9, C3, PLAC8, SUPT20H, C5, TBL1XR1, NUCLEOLIN, C6, C12orf57, C4A, C7, BBS9

Column: ic6c03044_si_001.pdf-18-Label
Genes (8): C3, C4A, C7, BRI3, C9, C5, C2, C6
